Paper: PMC8071707
Gene lists read by software from the paper's tables and supplementary files (Rummagene). Names were converted to human gene symbols, whatever the organism studied; row order is not kept.

Column: idr-14-1573.nxml--Gene
Caption: the internal reference. Quantitative expression was calculated by 2−ΔΔCT. The primers are shown in **Table 1**  Primer Sequences for RT-qPCRmiR-340-5pTMED7NFE2L2SOX4NPATRNF11PTP4A1FRMD6RUNX1U6GAPDH
Genes (9): FRMD6, GAPDH, NFE2L2, NPAT, PTP4A1, RNF11, RUNX1, SOX4, TMED7
